Paper: PMC12630751 (part 2 of 2)
Source: Rummagene, which extracts columns of genes from supplementary tables. Genes are given as human symbols even where the study used another organism, and not in the table's order.

Column: 41540_2025_602_MOESM2_ESM.xlsx-Tissue_Invasion_and_Metastasis-WNT1
Genes (2052): DNAAF6, CBLL1, PIK3CB, PML, MAPK7, AKIP1, GFRA3, JUP, DSP, CUL3, STAB2, EGFL7, MEGF8, ARHGAP6, CCR1, SEMA3A, TOR1A, TGFBR3L, FYN, PXDN, ECM2, AP1AR, PIK3CD, ANGPT2, LMAN1, SEPTIN14, SYT7, ADAM9, ITGA5, KIF14, CFDP1, ROBO2, FZD6, FOLR1, CXCL10, CSF1, PRPF40A, FGA, LEP, PGK2, SHC1, MYOZ1, DNAH2, PLCG2, TENM1, RPL13A, MAG, PCDHAC2, NOG, CADM3, CTNNA1, PCDHGC3, SPI1, LGALS9, TGFBR2, DDIT4, CCR9, ADD2, CSRP1, BDKRB1, DLG4, CDH7, ROPN1, ADORA1, TBCD, PNN, SELE, EPHA8, TLX3, ROBO1, SLC7A11, TECTA, CD226, MSN, ARID5B, CDHR5, ITPK1, MMRN1, AXL, ACHE, ACTG1, KIT, COL19A1, COL3A1, DRC5, NDEL1, RHOC, BMP7, SORBS3, PBXIP1, AP3B1, HOXA5, EDNRA, PTK2, MAP2K1, ANXA5, TNFRSF11A, MESP1, GATA2, ICAM3, COL15A1, DUSP3, NLRP12, POSTN, COL5A3, SPEF1, FBLIM1, CDH1, SEMA3E, PCDHGA6, PITX2, TFPI, KANK2, CALCA, CLASP2, ADAM8, SH3RF1, WDR47, CD84, GDNF, LCP1, TEKT3, CDKN2A, POPDC1, ANO6, FAT2, PCDHA2, CD22, SLC9B1, CDK5R1, HSPB1, DRC1, PLEK, APOH, CFAP251, NLRP6, MAPRE1, CATSPER3, BBS1, PPM1F, OVOL2, DGKG, PPFIA2, NPHS1, PRKX, EFCAB9, TMF1, VAV1, SIGLEC1, PODXL, RPSA, SEMA4G, XG, CHST4, CEND1, FOXF1, NRCAM, DNAH3, PPP3R1, FGF19, VHL, ING2, TPM1, GPR15, CYFIP2, SYDE2, RND1, SPP1, FSCN2, NTN1, SERPINC1, DDIT3, CCL8, ENG, NR4A1, CHMP4B, MARCHF7, FGL2, PCDHGA9, FOLR3, GP5, BBS4, PRKD2, CGREF1, SLAMF8, LGALS1, THBS2, DMRT1, NDRG4, DISC1, HLX, ITGAX, COL18A1, GSC, SEMA4F, ICAM1, LIMS1, WDR1, CD6, HMGB1, IGFALS, TREML1, FOLR2, RHOF, FGFR2, MYBPC1, ABCC1, CD2, GBF1, CDC42BPA, FGF2, CEACAM1, LOXL3, PTPRD, GAS6, VKORC1, SERPINA10, CD63, THSD1, DRD2, ERBIN, KLF4, LAMC2, GATA5, MAEA, LDB1, ABCA12, SP6, SIGLEC10, DRC4, PLXNA2, CR1, CHMP6, FAM107A, POU2F3, STK10, IHH, FLRT2, KRT6A, PCDHGA12, TRIM29, MERTK, TNFAIP1, SSPN, PRTG, PDE3B, LSAMP, CD300A, CLSTN2, TIGIT, TBX1, PCDHGA5, SDK2, DGKA, VAV3, ANGPTL3, MACIR, SDCCAG8, ENO4, TMEM131L, BCL6, DNER, CLDN5, EPDR1, UNC5D, DNAH6, KRT18, TTLL9, STAT1, LMLN, PCDHGC5, L1CAM, WNT16, MYH10, LRRC4B, CDH17, MYPN, EFNA5, ITGA3, JAM2, FAT3, RDX, RAC3, PDZD2, LAMB2, LAMC1, CHMP2A, HMCN1, TGFBI, MKLN1, NCAM2, APC2, NID2, NPNT, ADAM2, LRRC7, CER1, TNFAIP6, COMP, APOA4, POLR1B, CYP4F11, RABGEF1, PCDHGB4, DOCK4, BARHL1, EGR3, PDCD4, TCP11L2, PLA2G1B, SLIT1, SEMA3D, DZIP1, CDSN, CLDN15, FGG, FGF8, AMBP, CATSPER1, SLC22A16, EVPL, HTR6, CCL20, CATSPERZ, LPP, FBLN7, HES1, SNED1, CD99L2, ZFP36L1, CXADR, CNTN2, EZR, CXCL2, SCGB1A1, SORD, ACER2, CD9, GBP1, ATP2C1, ISLR, EPHA3, PHLDB2, CDC42BPB, HEXB, LNPK, ADAMTS13, DMTN, ADTRP, PSTPIP1, LAMTOR2, SPRR3, USP9X, PHACTR1, CRK, CELSR3, CFAP58, PCDHA8, NUP85, ZC3H12A, AJAP1, DRC7, PLA2G2D, AMTN, SIX2, F3, TMEM47, ITGA4, GBA1, SELPLG, CHMP1B, CORO1B, ADAM23, ENPP4, CCL2, TEX101, KITLG, SHTN1, PROP1, CXCR6, ITGA11, CENPV, VCL, ASAP3, IL12A, IQGAP1, SIGLEC6, ZYX, CD93, NOTCH2, TNFRSF14, CPB2, AMOTL2, ELMO2, PPFIBP1, FARP2, TBX3, SACK1D, PCDHB15, LAMA1, ETS1, WHAMM, ADAM17, NCK1, ANOS1, DCLK1, CATSPER4, RAB27A, DNAH1, TSSK4, CDH6, TAFA4, CH25H, GPC2, MEGF10, RAC2, TTC21A, WNT4, PCDHA12, PRSS56, FZD4, SLC11A1, SH2B3, NOLC1, ADIPOQ, GAB1, S100A11, COL8A2, LAMA4, ANXA2, CNTNAP5, LGALS9C, FOXF2, COL4A3, KIRREL1, MAD1L1, LYST, ALOX5, WNT8A, CDH8, WNT11, EDN3, ONECUT2, LRRC32, IL1RAP, PCDHB2, PPL, METAP1, ARHGDIG, RAP2B, VEZT, ROM1, PAK1, NPTN, NEO1, PDCD10, AZU1, SELENOK, SEMA4B, PIK3R3, AOC3, PTPRO, ARVCF, S100A2, DUSP22, ARX, CXCL5, LDHC, FGFR1, TGFBR3, PFN4, AGTR1, THEMIS2, HMGB2, SEMA4D, PCDHB11, PCDH1, MST1R, ENTPD2, LY9, GPR183, CD274, TEKT1, ARMC2, CBLN1, PLEC, PAWR, FGB, MRTFA, DNAAF4, GNAQ, DDX5, TTLL3, CEP131, PCDH15, GCNT2, OTOA, SOCS5, TWSG1, GLI3, SLC9A1, INS, SRF, DOCK5, SOX1, SOCS1, APELA, KDR, PROS1, P2RY1, STON1, BMP2, IGF1, SLC9B2, MMP14, LAMA3, F2R, AK3, DLG3, IRF1, EMILIN1, GSK3A, ANXA6, PF4V1, IGSF5, IL17RC, CBLB, EXT1, CLDN16, WNT7B, LGALS9B, WNK1, C4BPB, DDX17, CNTNAP2, CAMSAP3, CXCL14, PLA2G5, SERPINE1, PTPN11, BMERB1, KIRREL3, MPZ, ZBTB7B, SHH, POTEF, PCDHB1, MCAM, CHMP2B, MAP2K5, TEKT5, THY1, APOD, HPS5, CD47, HOATZ, ADAM22, CD74, SCUBE1, PTN, PTPN2, GPC6, CERCAM, CLDN6, BMP5, CORO1C, AFDN, TGFBR1, RSPH4A, DEPDC1B, INPPL1, VTN, ITGB5, NINJ2, SRP54, PRKG1, HGFAC, CXCR3, DSCAM, HEY2, SNAI2, GNE, FREM3, PLAU, PRKCE, IRAK4, KLC3, BIN3, GNAS, CHRNA7, CLEC4G, MEIG1, CDHR1, RSPH9, GP9, ACTB, MYO18A, EPS8, CARMIL2, INPP5B, EGFR, NEGR1, PTK7, ASTL, BTN2A2, SEMA6B, HTR2B, ACKR2, QRICH2, PPARA, CD177, PRTN3, PCDHGA1, CORO2B, IGFBP7, LIMS2, NKX2-1, SEMA5B, CEACAM6, PEX13, FMNL3, ROBO3, CD44, PROX1, MIXL1, PLPP3, CEP85L, TWIST1, PTPRB, ZRANB1, NF2, PODXL2, TNFAIP3, NLGN2, PPFIA1, PCDH7, PCDH19, ANXA9, EFNB1, PLEKHA7, F7, RAPGEF2, OGDH, PRKAR1A, CCN4, PLAT, RAB3A, H2BC1, CCL19, VPS4B, ARPC5, LYN, DNAH14, USP9Y, DGKE, SYMPK, SLC9C1, CADM4, HLA-DRB1, CFAP44, HPS6, SRC, ARL8B, LCK, CXCL16, MSTN, PPIB, DSC1, ALOX12, PLA2G2E, VAV2, CD59, ABL1, PCDHGA4, CTNND1, VSIG4, SMAD4, CDK5, SERPINE2, DLC1, DOCK1, ALOX15, ADA, KRT16, ROCK1, FMNL1, CFAP43, PRM3, S100A9, B4GALT1, EMB, BRK1, PARD3, CLEC4A, NHLH2, XCR1, CX3CR1, MIA3, ERBB3, LRG1, XCL1, AJUBA, BGLAP, HGF, CARMIL1, NME8, BCAR1, ARL13B, KNSTRN, LRFN3, GATA1, GAPDHS, DDR1, LAMA2, DNAH5, IL20RB, MXRA8, CCL27, TTLL8, CD248, GPC3, DNAI1, PROC, ACAP3, BCAN, SH3BP1, CCL25, ARMC12, KLC1, PTP4A3, SGPL1, DSC3, LRFN4, MSX1, RIPOR2, APLP1, ZC3H8, EMILIN2, BAIAP2, SIRPG, CLRN1, LYPD3, CCR10, EPHB3, PRSS37, FYB2, TENM2, BIN2, PCDHGA10, AMIGO1, MAGI1, CNTN1, DCX, LRP6, RELN, NOX1, ITGAV, JAM3, MYOF, CNN2, SMPD1, CD200, SDC4, ANGPT1, TNR, DSCAML1, EDN1, PPARD, RSPH6A, PDCD6, KIAA0319, CXCR1, GK2, ADIPOR2, POTEE, GFRA1, FFAR2, TEK, PCDHB8, FBN1, FLRT3, FERMT1, IL4R, ARHGAP24, MEGF11, DAG1, PCDHGC4, SGCE, DTX1, CDH24, HSP90AA1, ASS1, ASH1L, RAB13, SYNE2, CLEC14A, PDIA3, CXCL6, IL12B, PIP5K1C, NHERF1, ATP4B, PCDH10, SMAD3, HMCN2, ACAN, ANTXR1, RAB10, DNAH7, CD200R1, HNRNPAB, MADCAM1, LGALS4, FAT1, DRGX, S100A12, PRKCA, DAB2IP, BAIAP2L1, DCHS1, HAPLN1, SIGLEC12, PCDHGA7, TTYH1, EDNRB, CFLAR, PCDHA10, PCDHA4, SIGLEC16, STAB1, PCDHA6, GRHL2, GOLPH3, SLAMF7, PCDHB6, OLFM1, UMOD, CCN5, CRIPTO, ACTN2, KLKB1, CLCA2, CDH26, ELK3, SIRPA, FGFR1OP2, DCDC2, CEACAM5, NRTN, IL6R, EPHB1, P2RX1, POFUT3, CUL7, TRIM55, TNFRSF21, CYP1B1, NLGN4X, NLGN4Y, ICOS, FZD7, PLXND1, CTNND2, RHOD, IFNA2, KRT2, CFAP47, ACTL9, SDC2, SEMA4C, CHMP4C, CCRL2, THBS4, TNFSF14, AMOT, GREM1, DBH, LOXL2, ERBB4, USP33, PKN3, PCDH17, C6orf89, ITGB1BP1, LIMCH1, PF4, PCDHA3, LRRC4, GPC5, CFAP65, TM9SF4, SMCP, ARSB, PLA2G3, CORO6, PIK3R1, BCL2L11, PAFAH1B1, STAT5B, PTPRC, GFUS, HABP2, ADGRB1, WNT2, ADGRE5, TNN, CKLF, PAXIP1, ADGRE1, NME2, PTEN, PRKCI, PDE4B, CDH20, TBX21, CDH22, ROR2, HMGA2, SLITRK2, LAG3, BSG, CCR7, BMX, WWC3, PRPH2, DCHS2, SMAD6, FMN2, TRPM7, CTNNA3, TMEM8B, CCR4, MYADM, FIBP, CD33, CLDN8, SYDE1, MMP24, RHOB, CUZD1, NECTIN2, FLOT2, CFAP52, HAND2, SEMA3G, TESK1, S100B, APBA1, PRKCQ, AKNA, DACT3, SOS1, SIX1, FOXE1, DUSP1, TEKT4, ASTN1, KIFC3, ENKUR, CNTN4, TBX20, PLXNA4, HBEGF, EPHB2, LARGE1, IFT81, GRID2, CD58, ACTR3, TMEM201, COL13A1, STXBP6, COL6A5, CCDC141, CEACAM19, PVR, DRD5, ADCY3, FCER1G, NR4A2, COL6A6, PLXNA1, SIGLEC9, SFRP1, COL6A2, CLDN1, SOX18, HAVCR2, FGF10, ADRA2C, PDGFRB, CHGA, PELI1, TIAM1, POU4F1, ADGRE2, BCL2, ZMIZ1, SEMA4A, DNAJA1, SLAMF1, TNC, NRARP, VANGL2, HLA-G, GPC1, NPR2, DOCK2, S100A8, CLEC4M, MFAP4, EOMES, RIC8A, EMX2, FERMT2, SERPIND1, DIXDC1, OMD, VDAC3, RFLNB, NDE1, B4GALNT2, ADGRL3, CDKL5, ODAM, CRNN, YTHDF2, SLC23A2, RGCC, THBS3, AGGF1, PAPSS2, CDH16, PEX5, FBLN1, TNIP1, PKN1, FUT7, ACKR3, DPP4, TRPV4, PCDHB13, NF1, IL6, SORL1, PLSCR1, SCARF2, PCDHB9, SPAM1, SIGLEC14, P2RY12, MICALL2, ITCH, ICAM2, SLITRK3, LRP12, CLDN10, EPB41L5, NRG3, LRRN2, FGF13, LHX1, WWC2, F5, TIMP1, DGCR6, CSTA, NEDD9, SRPX, FAP, AZGP1, OR51E2, TRPM4, KIAA0319L, SPATA13, NFATC1, BRAT1, CNN3, LAMB1, SLC22A14, PKD1L1, PCDHB7, CCN1, AUTS2, DEFA1, SFTPD, ICAM4, PIK3C2B, ZAP70, CDH23, SEMA3C, IL17RA, CDON, NPHP1, ADGRA2, NRXN3, PLTP, IL32, CCL7, PCDH12, VSTM4, CXCL9, LGALS2, F8, LRRK2, KANK1, SEMA6C, ADAM10, EREG, CXCL11, CDK1, PPIA, GSK3B, NR2E1, DSC2, TNS1, SIX4, WWC1, RFX3, IL1RN, ZFAND5, GLDN, CLSTN3, FLT1, CHMP5, LY6D, CD72, ESAM, ARPC2, TRIM28, NLGN3, NFATC2, SYTL4, PRKCD, PCDHB3, NT5E, MCOLN2, SEMA3B, PKD1, CNTNAP3, PARVB, IZUMO1, LAMC3, GNA12, CLDN12, GRB10, SCARB1, NAV1, CCR2, DLG2, KIRREL2, GPX1, PTPN22, SUN1, DPEP1, ITGAM, DNAH9, SCYL3, RND3, PKHD1, TSKU, CATSPERT, SHROOM2, TJP1, RUNX1, GPM6A, HOXD3, C1GALT1C1, SUSD5, EPHA1, NFASC, RC3H2, MYBPH, PCDHB10, RBPJ, COL6A3, CDC42, MMP9, APOA1, C1QTNF1, CLDN17, CCR8, TNFSF18, FPR2, FGFR4, CDHR2, MTSS1, PDLIM5, TUBB1, GP2, ARHGEF16, DEFB4A, F13A1, TROAP, AKAP4, CNTNAP3B, CLDN14, MDGA1, ISL1, VEGFA, TTBK2, HEPACAM, PCDHAC1, RNH1, HSPG2, IBSP, CASP3, CD34, SOX8, ENTPD1, IGDCC3, INSM1, PLAUR, TUBB2B, SOX9, AMOTL1, GPR4, JAGN1, TYRO3, RRAS, MFGE8, FREM2, VPS13A, PCDHB14, PARD3B, PCDHGA2, PARP9, FUT8, HSD3B7, CADM1, STRC, MACF1, LYVE1, SDK1, DGKQ, WDPCP, FGFRL1, TNP1, DNAH8, PCDHGA11, ARG2, GDF6, GATA4, PLCG1, TMEM100, ATP1B1, LRFN5, SPAG6, MYL12A, CCL28, DGKD, TSPO, ADAMTS18, PCDHB5, CNTNAP4, TARM1, ATP5F1B, ASTN2, PTPRU, FBLN5, ARHGAP35, ROBO4, JAML, MSX2, ADAMTS12, PPBP, TTLL1, VIL1, CCL21, PCDH11Y, SERPING1, TMOD3, RPS6KB1, MAP1B, GP6, BMP4, ABI2, PARVG, PRSS55, SCN11A, IGSF9, FKBP10, NCK2, CDH19, FLG2, TTC12, FERMT3, LILRB2, PCDHGB1, MET, SUN2, SELL, LRP5, MYOC, CDC42EP1, HAS2, CRB1, UBE2B, SLC6A4, ACTN1, SLIT2, PSG5, USP45, TOP2B, XCL2, F2RL2, NEURL1, CHMP4A, INTS13, CCL13, NTM, ERBB2, CLIC1, PAX6, BMP6, NTRK2, PALLD, ATP1A4, TFPI2, CLDN34, PARVA, ADRA2A, BLOC1S4, WASF2, COL14A1, DACT2, SRPX2, F2RL3, STARD13, TRIM46, STXBP1, RGMB, CSF3R, CHL1, MYH9, PIK3CA, CNTN6, LBP, PKP2, TREM1, IGSF21, DGCR2, FEZ1, DTNBP1, SDC3, PKN2, ASCL2, NOTCH1, ITGAD, STXBP3, OLFM4, PTPRM, ACVR1, EDA, CFAP54, SPEM1, CADM2, TNFRSF12A, SLC39A6, ARF4, RPS19, TMEFF2, CHMP1A, CDH18, LPXN, ZNF703, PRSS3, FZD3, CDH9, CTTN, PCDHB4, APP, HAS1, PPP1CA, NARS1, CARMIL3, FEZF2, VSIR, CD80, DAPL1, TCOF1, PCDHGB3, GIPC1, APC, F2RL1, PROCR, PDGFA, GATA3, MAPK14, FGF1, VAMP3, TNFSF11, CXCR4, PLEKHO1, SEMA6D, MSLN, TINAG, FXYD5, RC3H1, COL17A1, NECTIN4, ICAM5, EPX, SLITRK1, DCC, GPLD1, FNDC3A, CCR5, ABL2, CLDN9, PLXNA3, TBC1D21, ITGB8, CLDN19, FSCN1, CXCR2, PTPRK, ONECUT1, GCNT1, MPIG6B, HFE, SPRY1, TLN1, BCAM, TNFSF12, SOCS6, CXCL8, JMY, KNG1, ELMO3, PCDHGA8, LAMB3, ZAN, VEGFC, PDGFB, CNR2, ELMO1, SLIT3, PRNP, FGL1, CXCL13, DNAH11, SEMA7A, PKP1, SPON2, VNN1, PREX1, PLXNC1, MAD2L2, PEF1, ANKS1A, EPB41L4B, CORO7, TEKT2, TPBG, PCDHA1, NDNF, CLDN2, POU3F2, IL1B, CCK, NOTCH4, COL6A1, HAPLN2, ARHGEF5, SIGLEC7, FCGR2B, IGDCC4, NRP1, RAB1A, PDIA2, SLC4A1, ADAMTS9, PLA2G2F, SEMA6A, FOXB1, JAK3, CLDN23, EMP2, TNF, EDIL3, VSIG10, PRKCZ, ANLN, CXCL12, NRXN1, SOX17, SWAP70, CLECL1, MEF2C, NDFIP1, CEACAM8, NET1, DSG3, ITGB2, MYBPC3, DGKH, BOC, SH3KBP1, IDO1, CTLA4, ITGB6, GTPBP4, SEMA3F, DNAAF2, NODAL, SIGLEC11, EVX1, RERE, SRGAP2C, HMOX1, MARK1, ANXA1, HAPLN4, FSCN3, LHX6, LEF1, SPEF2, EFHC1, BLOC1S6, CLDN20, WNT3A, CORO1A, CCL11, PPP1R9B, IER2, ALCAM, PKP3, MPZL2, PSEN1, CD4, PRICKLE1, MAP4K4, NID1, UNK, CATSPERD, DGKB, LRATD1, BTG1, FMNL2, VPS4A, RADIL, RET, F9, HPS4, NEUROD4, MMRN2, TRIP6, TJP3, IGSF9B, CLDN3, FLRT1, GARIN2, NEXMIF, SIGLEC8, SLURP1, SELP, DLG1, C5AR1, PCDH8, CDH4, FOXN1, ATN1, MOG, DAAM2, ADGRL1, TJP2, CIB1, RAF1, SPNS2, PROZ, FOXP3, PIKFYVE, F11, ITGB7, PCDHA7, AVL9, MYL9, RRAS2, ITGA2B, ASPM, JMJD1C, NANOS1, PDLIM1, TLR4, WNT7A, DSG4, HNF4A, CDH2, S100A4, MYO1G, CXCL3, SPARCL1, DPCD, DNHD1, PCDH18, DRD1, TAOK2, IGFBP6, LILRB1, SLC39A10, SCRIB, HEY1, NOSTRIN, RASGEF1A, ADAM18, COL4A6, TMIGD1, SIPA1, CDH15, TENM4, CCR3, NDN, DGKI, VCAN, GNA13, NTNG2, MELTF, DAB1, IL4I1, GRHL3, PERP, TASOR, LRRC4C, MUC16, LAMB4, FBXO45, ARC, EGFL6, PTK6, CCL24, AMBN, TUBA1A, S1PR1, IGSF8, HOXB9, ID1, LAX1, MNMIP1, CCL22, ARHGEF19, MARK2, DOCK8, BMP10, CHMP3, PLEKHG5, CCL17, SPAG16, POMGNT2, PHOX2B, ARG1, CD99, SCARF1, CLDN7, CTNNAL1, ITGA10, FSTL1, CFAP45, PAK4, HPSE, LIMD1, CCN2, PCDH11X, GP1BA, ENAH, PCM1, CCR6, ITGA1, HCK, ARPC3, MUC4, DNAJB6, TSC1, ITGAE, TGFB1I1, SCG2, SEMA5A, DRC2, THBD, CFAP46, SSTR4, CEBPB, SYK, PDGFRA, F2, CD209, TRIM72, LZTFL1, NRG1, MYOT, BBS2, CHMP7, ITGA7, DYNC2H1, VCAM1, ITGA9, ADGRG1, PXN, REG3A, MMP2, TNFSF4, LRP8, FOXC1, COL12A1, ITGA8, NLGN1, CFAP97D1, BCL11B, AKT1, ODAD3, CABS1, HAPLN3, SNAI1, CFAP157, AIMP1, RASA1, SORBS1, ATP2B4, CCL26, EPHA4, PCDHGB2, PTK2B, NKX2-3, NINJ1, CYP4F2, SIX3, FER, CD96, SOX10, PCDHA13, HES5, SBDS, CRB2, ARPC5L, CCKAR, DSG2, PRDX2, PCDHGB6, JCAD, LGALS3, LOX, TGFB2, NRP2, RND2, ACTBL2, OLR1, METTL3, TUBGCP2, CBFB, CASS4, TMEM18, PHB2, YES1, CX3CL1, SPRY4, ARHGAP5, ARRB2, CLDN11, CLDN18, TLN2, DST, EPCAM, ASB2, CASK, RAC1, COL7A1, CFAP69, TSPAN32, CPLANE2, GPNMB, ZEB2, KBTBD8, LGALS8, CTNNB1, NOS3, ACVRL1, NECTIN3, ATP1B2, PHACTR4, ADAM12, NCAM1, CD40, CCDC38, SMO, SPINT2, ASCL1, BAX, CELSR1, SDC1, PLXNB1, SAA1, ELANE, WAS, FOXJ1, ROCK2, UBASH3B, NCKAP1L, POTEJ, PDILT, PIK3C2A, NTNG1, DNAH10, ENPP2, NCAN, RS1, SPOCK1, ADAM15, PDPN, CD2AP, ILDR2, F12, COL28A1, ACTN4, PPP3CA, CTNNA2, YWHAE, LAMA5, GPR15LG, PAFAH2, KLHL12, ROPN1L, CHST10, ALKBH1, PCDHA5, CCN6, COL5A1, YAP1, PCDHGB7, PTPN6, NUAK1, C5, LIMA1, CRTAM, PEAK1, PTPRF, FEZF1, BAMBI, PKP4, RHOG, SERPINB8, CRKL, EPHA2, TESK2, FOXG1, AMIGO2, SLIRP, POTEI, CCDC88A, CDH11, ACKR4, MYBPC2, ADGRV1, CNTN5, LGALS7, PCDHGA3, SSX2IP, RHOA, CELSR2, FLNA, CTSG, CDH12, ROPN1B, S100P, SYT11, PDPK1, PEAR1, OPHN1, PCDHA9, CLSTN1, AGER, DPT, MNS1, RTN4, PIK3CG, RCC2, SDCBP, BRAF, MDK, NPHP4, CATSPERE, CD40LG, ABHD2, F10, NECTIN1, TRPM2, PLG, OPCML, IRS2, FREM1, VAX1, SMAD7, HEYL, IL10, DRC9, DDX4, IL16, DLG5, COL8A1, PAG1, SKI, SVEP1, CD164, LGALS3BP, ITGB3, CCN3, VWA2, SPDL1, TBX5, HBB, ACTN3, SLC4A2, NRXN2, PTPRS, DSG1, CYP7B1, NCKAP1, PEX7, CDH13, SLC39A8, LAPTM5, SETD2, BARHL2, DNAH17, ILK, CFAP221, CNTNAP1, PCDH9, EDN2, THBS1, FAT4, IL1RAPL1, ARF6, ELP3, PDCD1LG2, SEPTIN4, DCBLD2, PRCP, ADAMDEC1, PLXNB2, CD151, VMP1, WNT5A, MBOAT7, HIF1A, MISP, CDHR4, PDE5A, PLXNB3, NR2F2, TNXB, PCDHB12, IL2RA, PCDHA11, FSIP2, VTCN1, HRG, PGM5, CDK5R2, CXCL17, IL1A, CD36, SPMIP10, SPACA4, BCR, DNAI3, FN1, POU3F3, SCN1B, RUNX3, AQP1, TENM3, ITGBL1, EPHB4, CSPG4, FES, LPAR1, ARTN, APOB, F13B, TRO, ITGAL, ATP2A2, JAK2, CCBE1, ADAM32, PIK3C2G, GPC4, CLN3, SATB2, CDH3, ITGA6, CELF3, GBX2, HOXA7, VWF, CAV3, CCDC40, GLMN, CD1D, PLA2G2A, SERPINA1, MUC1, TPGS1, LILRB4, STRIP2, IGSF11, CLDN4, ITGB1, OMG, EFNA1, NTN4, PAK5, COL1A1, MBP, SPN, PABPC4, MPZL3, DNAAF11, CAP1, AKIRIN1, CXCL1, ARHGEF7, AAMP, COL16A1, CATSPER2, TACSTD2, DDR2, EFNB2, NEXN, CDKN1A, CDH5, DGKZ, EFS, ITGB4, ADORA2A, KCTD13, PIP5K1A, CD86, TGFB1, ATOH1, CDHR3, CDH10, ITGA2, GGCX, RHBDF1, PTPRT, ITGB3BP, APCDD1, SLC12A2, ENPEP, CNTN3, MUC21

Column: 41540_2025_602_MOESM2_ESM.xlsx-Tumor_Promoting_Inflammation-KLRC2
Genes (857): LTF, FCN3, CD3D, FCGR3A, GPATCH3, KIT, INAVA, BPIFB1, PDCD1, SVEP1, JUNB, CASP8, RIGI, TREM1, MYO1G, TRIM21, GPR108, POLR3C, RAET1E, EXOSC6, IL20RB, ARG2, NCF1, INS, RELA, PIK3R1, HCK, TYK2, NDFIP1, TEC, MKRN2, ECM1, GATA2, LEP, IL18, MED1, TGFB2, COLEC12, IL27RA, KLK3, C9, PLEKHA1, FGR, IDO1, CTSS, TESPA1, SH2D1B, LIMK1, HLA-E, LGR4, IFI16, DDX3X, CD1A, IKBKB, LAPTM5, EVPL, LAT, TNFAIP3, NR1H4, PIANP, TRAF3, RAET1G, YTHDF2, STK11, MEFV, HLA-DQB1, NEK7, IL23R, IL12A, XCL1, ERMAP, PLA2G5, PARP3, CMTM3, SFPQ, C8B, IFNG, BLNK, LTA, IRF4, MAP2K7, PARP1, IRAK4, C4A, SPPL3, C5AR1, CD36, MFHAS1, NFKBID, SERPINB9, BTN3A2, VAMP8, MAVS, FER, BCL10, ADAR, EIF2AK2, TLR5, NLRP2B, RSAD2, TLR2, IL6ST, UBE2N, RPS19, USP18, TBK1, RC3H1, NLRP1, STING1, C1QA, PRKCE, IPO5, CD200, ULBP3, JAK3, CGAS, SHLD2, GATA3, NFE2L2, OAS3, C1QB, PTPN11, DENND1B, CD96, TNFSF13B, ATAD5, CFB, CEACAM1, RIPK3, CARD8, SELENOS, GATA6, ZNFX1, ELF1, AKT1, BATF, HSPA8, CLEC4D, TNFRSF14, TXK, NFKBIL1, PLSCR1, ITK, C2, OTUD4, SLC15A2, EIF4E2, BRAF, STAT2, NFKBIA, XIAP, XRCC5, IL6, DNASE2, PCBP2, EXOSC3, TYROBP, CR1L, NCR1, CAV1, MAP3K7, NLRP6, CFHR2, RIPK2, SIRT1, PKN1, B2M, TARBP2, NR1D1, SLC15A3, SLA2, IL1R1, BAX, NCR3LG1, NFKBIZ, IRF7, FCER1G, SERPINB4, IL13, CEP63, TRIM6, SUSD4, ISG15, RBCK1, CD276, CD177, IL4I1, CFP, SLC46A2, CYBA, YTHDF3, IL13RA2, PARP14, FERRY3, IFI35, BMX, GPLD1, CCR2, PTPRD, MR1, PIK3CA, FOXF1, YES1, NAIP, DUSP22, CR1, TP53BP1, CRKL, RAET1L, TAP2, CD4, BRCC3, NR1H3, HLA-DMA, EIF2B2, IRF1, NAGK, SPHK2, HSPA1B, IL7R, CTSH, THOC1, GPR151, CD8A, ANKRD17, SAMSN1, KCNN4, IRAK1, NOP53, CD274, SKAP1, RIOK3, TGFB1, FCGR1A, MAD2L2, LRRC14, GPR17, ITGB2, EIF2B3, BTN3A1, UFD1, OTULIN, REG3G, STX7, FCGR2B, ZP3, NFATC2, LCK, PGC, CD74, CFHR5, KHDRBS1, RASGRP1, PPP2R3C, TRAFD1, SYK, CLEC6A, PIK3AP1, MS4A1, AHR, GPX1, SCARA3, IL15, RGCC, C1RL, TREML4, SNX4, SMPDL3B, CD5L, LCP2, CLU, CCR7, SASH3, C1R, HLA-DMB, FFAR2, POLR3F, CD47, HHLA2, PRKCD, BANF1, MATR3, HCST, LBP, FYN, MAPKAPK2, SIRT2, CNR1, TICAM1, UBASH3A, CARD9, CD8B2, TRPM4, PAXIP1, STOML2, TRIM25, CACNB3, PELI1, GATA1, BTNL8, ZDHHC18, FPR2, IL33R, LOXL3, PLA2G4A, MASP1, TNFRSF1B, LACC1, CFHR1, FCER1A, FCGR2C, ATAT1, MBL2, MAP3K1, PLD2, NLRC4, SMCR8, PJA2, SLC11A1, PDE4D, MAPK10, LY96, C8G, EIF2AK4, RNF185, STMP1, INPPL1, TRIM5, PTPRS, FYB1, NCKAP1L, AURKB, HLA-DQA2, BIRC2, NLRX1, LRP8, ITGAM, AGER, TNIP1, NFAM1, YWHAZ, CD46, SLAMF8, KLK5, PGLYRP1, TLR8, BCL6, CSNK1A1, TKFC, LPXN, COL3A1, IL40, CD300A, IL10, PLCL2, PAWR, RBM47, PLA2G3, PRKCH, TTLL12, SH2D1A, CD38, N4BP1, IL27, PSMA1, DRD2, VAV2, AKIRIN2, TLR4, VSIG4, INPP5D, CD81, C1S, TRIM27, ZAP70, NLRP10, CD1B, CRK, CD40, FADD, PYDC1, IL21, HLA-B, METTL3, UBQLN1, PTPRC, PUM1, CASP1, MAPK14, TMEM126A, WNK1, PMS2, THY1, JAK2, PLPP4, IL1B, NMI, FCGR2A, CD55, NONO, HSP90AA1, USP15, EPHB2, KIR2DL1, EIF2B4, NKG7, CD28, KLK7, TBX21, MARK4, LRCH4, CD3E, NOD2, BANK1, GRB2, TOMM70, HLA-DOB, HPX, ZNRF1, PAK2, NCR3, SMAD3, C4BPB, CD19, CD3G, CD200R1, CD1C, CARD11, C8A, MAP2K6, EZR, FLOT2, DTX4, CD226, PRAM1, SPG21, PLA2G1B, FBXL2, TLR10, RABGEF1, ARRB2, IL12RB1, PTPN2, PRNP, CMKLR1, PIK3CD, MEF2C, BTLA, CD84, TASL, FBXO38, TLR3, NFKB1, TRAT1, CD86, CHUK, RPS3, SERPING1, MAPK9, ENPP3, FPR1, PTPN6, MICA, SMAD7, XRCC6, C3AR1, GBP1, FUT7, PRKDC, C4BPA, MASP2, ERAP1, EPG5, LILRA2, AIM2, EIF2B5, STAT5B, ALPK1, CPTP, MAP2K4, AMBP, ZNRF4, ZDHHC5, IL18R1, AP1G1, IL17F, PPP3CB, LAX1, FOSL1, CLEC7A, SHLD1, SPPL2B, POLR3D, CFH, CLEC4E, LILRB1, TRIM11, TLR7, TMIGD2, FYB2, NAGLU, PCK1, MAPKAPK3, CD22, SLC22A13, ERBIN, ZCCHC3, CD8B, CD79A, CSK, TRIM3, CFD, FLOT1, SLC39A6, PTPRJ, CLEC12B, BTK, STXBP1, NLRC5, TIFA, IL4R, FZD5, LAT2, KLRC3, PLK2, PUM2, BTNL2, HMCES, ULBP2, ARG1, PRKCZ, DHX33, ADORA2B, CD160, ZBP1, GSDME, ADCY7, NPY5R, FKBP1A, SLAMF6, CTSG, PQBP1, NOD1, FOXJ1, PTPN1, VTCN1, PDPK1, APPL1, MUL1, S100A14, PARP9, RBM14, FCHO1, IL23A, CDC37, VAMP7, SIN3A, HLX, HLA-DPB1, ZDHHC12, DUSP10, TRIM15, ADA, SOCS5, PPP2CA, MNDA, TNIP3, FCN1, MLH1, STXBP2, HLA-A, HFE, PLCG2, SHB, TREM2, NLRP4, NR1H2, CD59, TRIM62, PLCG1, OAS1, LGALS9, ULBP1, ATG5, CD80, BCAR1, IFNA2, SH2B2, OASL, CD1E, CLPB, CFHR3, NSD2, DDX60, RHBDF2, IRF3, NINJ1, TRIM41, RC3H2, GIGYF2, HLA-DQB2, BIRC3, CADM1, STAT6, ADAM8, CYLD, SLC15A4, LIPA, UBE2K, PGLYRP3, APLF, NLRC3, SARM1, LILRA4, GBP5, TIRAP, MICB, CLCF1, NLRP3, ZBTB1, BCR, SLC39A10, C7, HEXIM1, KIR2DL4, SOS1, TRAF2, BLK, DCST1, PPP6C, PHB1, ECSIT, TNFSF4, GCSAML, WAS, FGL2, CACNB4, C1QBP, PYHIN1, CCL19, TNIP2, FCER2, RAB29, A2M, PTPN22, VAV1, PRKCQ, DHX58, KARS1, HRG, RNF125, SLAMF1, TRIM31, KLRD1, WDR41, SPN, IFIH1, RAC2, CD14, UNC93B1, KLRC1, CD1D, STAP1, KCNJ8, CLC, BTNL9, HLA-DRB1, ZC3H12A, VAV3, CD300LF, C5AR2, PLA2G6, MYD88, KMT5B, KMT5C, RNF31, PPARG, CLNK, FGL1, C6, XBP1, ELANE, APOE, CASP6, CBLB, ABL1, LYN, CR2, IL12B, PIGR, HLA-DRB5, FAM3A, SAMHD1, POLR3G, TFRC, CRTAM, ASCL2, RIF1, CNOT7, PTAFR, SRC, TNF, LSM14A, GFI1, GBP2, TNFSF13, ARID5A, SUPT6H, TNFSF18, PRKCB, WNT5A, CXCL13, CD79B, HLA-C, LILRB4, USP38, PLA2G2D, MOG, PRKD1, ITCH, PRKD2, HLA-DPA1, ESR1, CFI, PHB2, DAB2IP, GAB2, DHX9, STX4, HMGB1, HLA-G, RPS6KA3, PAK3, USP29, ACOD1, ICOSLG, MSH2, PAK1, BTN2A1, TNFRSF21, TSPAN6, GFER, IL33, LYAR, IRAK3, C1QC, OTOP1, FCRL3, SPI1, PHPT1, THEMIS2, GCSAM, FURIN, BTN3A3, USP50, THEMIS, POLR3B, ZBTB7B, EIF2B1, CLEC4G, BTN1A1, BTNL3, CD33, MAPK1, IGL, NECTIN2, NR4A3, HAVCR2, APPL2, PARK7, TRAF6, FOXP3, IL18RAP, UNC13D, EP300, RFTN1, FCN2, PSMB4, LRRC19, LAMP1, FPR3, LILRB2, KLRB1, IRAK2, FOSL2, MAPK8, FCRLB, SPNS2, COLEC10, COLEC11, HMSD, SCIMP, P2RX7, F2RL1, CTLA4, PGLYRP2, C5, EREG, CYRIB, PSEN1, CREBBP, PYCARD, RTN4, SHLD3, ALOX15, HLA-F, GRAMD4, C4B, HLA-DOA, TICAM2, TLR6, WDFY1, RAB11FIP2, BTN2A2, SEC14L1, FCGR3B, CACTIN, TYRO3, DUSP3, SLAMF9, DGKZ, VSIR, PSPC1, ENTPD7, MALT1, ATG12, LAG3, KRT1, SPINK5, AP3B1, ANXA1, FES, FOXP1, HSPD1, PVR, NPLOC4, HLA-DQA1, KLHL6, CD247, HLA-DRA, LGALS3, BAG6, HRAS, CFHR4, PDE4B, TLR1, TRIM56, RNF135, RARA, HMGB2, IRGM, SPPL2A, ADGRE2, PTK2, BCL2, C3, GRN
